Paper: PMC11189538
Source: Rummagene, which extracts columns of genes from supplementary tables. Genes are given as human symbols even where the study used another organism, and not in the table's order.

Column: 41598_2024_Article_64907.nxml-Table_2-Description
Genes (45): IL12RB2, CCR3, BCL6, CD79A, CCR8, LAG3, CCL2, CD4, STAT3, IRF4, STAT5A, KIR2DL1, MPO, CD2, IL10, GZMB, ICOS, CD3E, CD40, CD7, CCR7, KIR3DL1, XCL1, KIR2DL3, CD8B, AHR, STAT4, PDCD1LG2, KIR2DL4, IRF5, HLA-DPA1, HLA-DRA, CTLA4, CD27, STAT1, VSIG4, STIM1, TLR7, SPI1, MS4A4A, CXCR5, FOXP3, HLA-DQB1, CD38, HLA-DPB1
